Paper: PMC7571404
Gene lists read by software from the paper's tables and supplementary files (Rummagene). Names were converted to human gene symbols, whatever the organism studied; row order is not kept.

Column: CAC2-40-484-s004.docx-0-Primer
Caption: Supporting Information  Click here for additional data file
Genes (8): ARL5B, CLTA, FTO, GAPDH, PCMTD1, RAP2C, RIMKLB, SOWAHB
